Source: Rummagene, which extracts columns of genes from supplementary tables. Genes are given as human symbols even where the study used another organism, and not in the table's order.

Genes (8): AKT1 BGLAP BMP4 CCL2 GAPDH IFNB1 SERPINE1 SOCS3
Column: mmc1.docx-1-Gene
Caption: Multimedia component 1

Genes (13): ACAN AKT1 BMP4 CCL2 COL2A1 ELN HIF1A IL10 MMP9 NFKBIA TFRC TNFSF11 VCAM1
Column: mmc1.docx-4-Gene
Caption: Multimedia component 1

Genes (12): BMP7 CD40LG CHRD COL6A1 CTSB IFNB1 LOX NCAM1 NES SERPINE1 SOCS3 STAT6
Column: mmc1.docx-4-Gene_1
Caption: Multimedia component 1

Genes (22): ADM AHR AKT1 CDH5 COL9A3 DGAT2 EGFL7 FKBP10 FST GAB1 GEM HOXC10 HSPB6 ISLR LIFR PHLDA3 PROS1 SELENON SERPINE1 SORCS1 SYNM TINAGL1
Column: mmc1.docx-5-Gene
Caption: Multimedia component 1

Genes (22): APOL3 ATF3 BTNL9 CCL2 COL4A2 COL6A1 COL6A2 CRISPLD2 DDAH2 GDF10 GPD1 IFNB1 KCTD12 NACC1 NDNF PKDCC POLR2D PXDN SCN7A TEK TRARG1 VGLL3
Column: mmc1.docx-5-Gene_1
Caption: Multimedia component 1

Genes (20): ARHGAP29 ATP13A4 BHLHE40 BMP4 CRTAP FGF16 G0S2 HSPA12B MFAP4 MFAP5 MYO1C NR2F2 NR4A2 PODN SKI SOCS3 TGFB2 TSPAN15 WTIP ZFHX4
Column: mmc1.docx-5-Gene_2
Caption: Multimedia component 1

Genes (55): ALCAM BATF CCR3 CCR4 CCR7 CCR8 CD19 CD1C CD34 CD38 CD4 CD40 CD44 CD55 CD79A CD80 CD86 CD8B CD93 CLEC4C CRLF2 CXCR4 FCER2 GATA3 HLA-DPA1 HLA-DPB1 HLA-DRA IL1R1 IL21R IL23R IL2RA IL3RA IRF4 IRF5 IRF8 ITGA1 ITGAM ITGAV ITGAX ITGB1 KIT MS4A14 NRP1 NT5E PAX5 PTPRC PTPRJ STAT3 STAT6 TCF4 TGFBR2 THY1 TLR7 TLR9 VCAM1
Column: mmc1.docx-6-Marker
Caption: Multimedia component 1

Paper: PMC10248278
